Paper: PMC5343617
Gene lists read by software from the paper's tables and supplementary files (Rummagene). Names were converted to human gene symbols, whatever the organism studied; row order is not kept.

Column: srep44016-s2.xls-Sheet3-Unnamed_3
Caption: Supplementary File
Genes (10): MX1, ALAS2, HERC5, IFI27, APOBEC3A, CCR1, ADIPOR1, GYPC, CDC20, HBA1

Column: srep44016-s2.xls-Sheet3-Unnamed_4
Caption: Supplementary File
Genes (13): CXCR1, ISG15, APOBEC3A, IFI35, CCR1, ALAS2, FCGR3A, HERC5, IFI27, OAS1, HBA2, CDC20, HBA1

Column: srep44016-s2.xls-Sheet3-Unnamed_5
Caption: Supplementary File
Genes (15): MX1, HBA2, IFIT2, ISG15, FCGR3A, CD38, IFI35, FBXO7, CXCR1, HERC5, OAS3, APOBEC3A, CCR1, ASCC2, HBB

Column: srep44016-s2.xls-Sheet3-Unnamed_6
Caption: Supplementary File
Genes (15): HBB, MX1, STAT2, IFI27, CXCR1, CD38, RSAD2, ASCC2, HERC5, IFIT2, OAS1, HBA1, CCR1, FCGR3A, IFIT3

Column: srep44016-s2.xls-Sheet3-Unnamed_7
Caption: Supplementary File
Genes (13): HBA2, STAT2, CCR1, CXCR1, HERC5, OAS1, IFI27, IFIT3, IFI35, ISG15, FCGR3A, TNFSF10, OAS3

Column: srep44016-s2.xls-Sheet3-Unnamed_8
Caption: Supplementary File
Genes (15): CD38, OAS3, TNFSF10, IFIT2, OASL, MX1, IFI27, IFI35, OAS1, FCGR3A, ISG15, HERC5, HBA1, HBB, IL1RN

Column: srep44016-s2.xls-Sheet3-Unnamed_9
Caption: Supplementary File
Genes (15): HBG1, OAS3, IFI27, OAS1, HERC5, IFIT3, RSAD2, HBA1, ISG15, IFI35, HBA2, IFIT2, CDC20, MX1, OASL

Column: srep44016-s2.xls-Sheet3-Unnamed_10
Caption: Supplementary File
Genes (14): IFIT2, HBA2, OAS3, CXCR1, HBB, RSAD2, HBG2, OAS1, IL1RN, ISG15, IFI35, IFI27, IFIT3, MX1

Column: srep44016-s2.xls-Sheet3-Unnamed_11
Caption: Supplementary File
Genes (14): OASL, IL1RN, STAT2, HERC5, MX1, FCGR3A, IFIT3, HBB, ISG15, OAS1, IFIT2, RSAD2, OAS3, IFI35

Column: srep44016-s2.xls-Sheet3-Unnamed_12
Caption: Supplementary File
Genes (14): ISG15, IFIT3, OASL, MKRN1, IL1RN, FPR1, RSAD2, IFI27, OAS3, IFI35, STAT2, IFIT2, OAS1, HBG1

Column: srep44016-s2.xls-Sheet3-Unnamed_13
Caption: Supplementary File
Genes (12): IFIT2, IFIT3, IL1RN, RSAD2, ISG15, HBA1, IFI35, MX1, OAS3, HBG2, OASL, STAT2

Column: srep44016-s2.xls-Sheet3-Unnamed_14
Caption: Supplementary File
Genes (11): RSAD2, OASL, IFIT2, HERC5, MX1, IFIT3, OAS1, ISG15, IL1RN, STAT2, HBA2

Column: srep44016-s2.xls-Sheet3-Unnamed_15
Caption: Supplementary File
Genes (9): RSAD2, LY6E, OAS3, HBB, STAT2, OAS1, IFIT3, ISG15, IFI27

Column: srep44016-s2.xls-Sheet3-Unnamed_16
Caption: Supplementary File
Genes (8): HBG1, STAT2, IFI35, TNFRSF17, IL1RN, OASL, MX1, OAS3

Column: srep44016-s2.xls-Sheet3-Unnamed_17
Caption: Supplementary File
Genes (7): OASL, RSAD2, OAS1, ISG15, HBG2, IFIT2, ZBP1

Column: srep44016-s2.xls-Sheet3-Unnamed_18
Caption: Supplementary File
Genes (7): RSAD2, STAT2, SDF2L1, HERC5, MX1, IFIT3, OAS3

Column: srep44016-s2.xls-Sheet3-Unnamed_19
Caption: Supplementary File
Genes (8): OAS1, IL1RN, ZBP1, OASL, SDF2L1, IFI27, STAT2, TNFRSF17

Column: srep44016-s2.xls-Sheet3-Unnamed_20
Caption: Supplementary File
Genes (7): RSAD2, OAS3, ISG15, STRADB, IFI35, ZBP1, STAT2

Column: srep44016-s2.xls-Sheet3-Unnamed_21
Caption: Supplementary File
Genes (6): IFIT2, STRADB, MX1, TNFRSF17, STAT2, OASL

Column: srep44016-s2.xls-Sheet3-Unnamed_22
Caption: Supplementary File
Genes (6): OAS1, ZBP1, TNFRSF17, RSAD2, IFIT3, STRADB

Column: srep44016-s2.xls-Sheet4-Genes_associated_with_probed_selected_by_PCA_based_unsupervsed_FE
Caption: Supplementary File
Genes (552): YBX3, CARD6, ATG4C, MKI67, ELAPOR1, IFIT1, DERL3, EAF2, TNFAIP6, CDCA5, SYNCRIP, RACGAP1, DRC8, ACTA2, MCM2, APOL6, SPCS3, HBQ1, IFIT5, CDC42EP2, TUBB2A, ANXA3, RAD51AP1, PIP4K2A, SEPHS1, H4C8, CUL4A, IFI27, PLK4, NCAPG, CENPE, GLUL, CDKN3, LY6E, CNIH4, MXD1, GPR146, METTL13, CCND2, ZNF200, HLX, NPRL3, LIPA, ZNF438, TRAM2, KLF1, FKBP11, ZNF366, ATF7IP2, FPR1, OR2W3, HSPA1A, ARHGEF12, SIPA1L2, CASS4, GBP1, CLEC7A, PMP22, TCF19, CCL8, PIGC, H2BC5, GGH, CENPW, ALG14, HBA1, MTFR2, SAR1B, KMO, GIMAP1, PKHD1L1, CDC34, HERC5, NCOA3, CCR1, IRF7, RNF213, SAMD9, SEC11C, TPGS2, CDKN2A, PDIA5, BIRC5, P2RY14, CTR9, ANKH, KNL1, ALAS2, DSC2, PLAAT2, FOXM1, RRM2, MARCHF8, RNASE1, CD274, TMEM60, TXNDC5, SDC2, PPOX, KIF15, HSPA13, MEX3C, SMC2, FBXO6, F2RL1, TRIP13, MCM4, C19orf33, SLC38A10, CLEC4D, ITM2C, AURKA, FGF13, CEACAM3, SLC24A4, RUMY3, SLC2A5, TLR8, TRIM69, GPR84, BTG1, BLVRB, FH, IL1B, ASCC2, DDX60L, IGLL5, OAS3, FOLR3, IGF2BP2, SNX5, LAG3, MMP8, DUSP6, CTLA4, KCNE3, UBXN6, SELENBP1, NEXN, MDFIC, ANKRD22, BATF2, TUBG1, CXCR1, OAS1, NEK2, HBG2, RUNDC3A, TMT1B, MYDGF, CD38, SLC25A37, VWCE, GBP4, IFI44L, TLR7, SAMD4A, GINS3, MAK, RNF182, TRIM21, CDCA2, DCAF12, CENPM, HAGH, ISG15, CYBRD1, HIBCH, KLC3, DENND5B, ATP6V1C1, MYO1D, HBZ, GINS2, CLEC5A, H3C4, TK1, RAD51C, HMGB3, FBXO5, OAS2, IL13RA1, DIAPH3, STIL, DHRS9, CENPU, MSR1, HESX1, TMEM140, DEFB1, ALPK1, SEPTIN4, GYPC, NME1, P2RY13, RNF103, MS4A4A, IFIT2, ZWINT, NLRC4, ACSL3, ASPRV1, SLC4A1, FPGT, FCGR3B, R3HDM4, OIP5, PSAT1, WDHD1, KIF20A, ANP32E, ZNF230, RSAD2, EPSTI1, SPX, TRIM6, CDC20, NUSAP1, ELL2, IL1RAP, OASL, PARP11, HCAR3, CDKN1C, TRIM38, AURKB, PARP9, SHCBP1, SPATS2L, CDCA8, LIN7A, DHFR, SNCA, SEC24A, SMIM24, GBP6, ASPM, SLC6A8, STX3, CEP55, GPRC5D, IFIH1, ERAP1, STT3A, IFIT3, MLH3, BUB1, CAMK1D, GTSE1, SLC26A8, DEPDC1B, ZBP1, C3AR1, GRIN3A, AK1, YIPF5, ORC1, CXCL1, RIN2, JAZF1, CEP128, TFEC, ARL11, CKS1B, POU2AF1, MYOF, THBD, FGD4, KCNJ2, RNASE2, NDC1, KCNN3, MPO, PTTG1, RAD51, PRC1, RXRA, CDCA3, CCNA2, SLAMF7, IDO1, ALDH1L2, KIF18B, AIM2, CES1, MYL4, MELK, MX1, TSHR, RNASEL, HEMGN, TOP2A, NR4A2, ANK1, CASP1, PRSS33, ESPL1, DSCC1, CXCL10, CDC25A, ANLN, PARPBP, NUF2, PTGS2, BHLHE41, MND1, TCP11L2, FCGR3A, UAP1, TNFRSF17, SUV39H2, FABP5, SLC16A14, KIAA0319L, APOBEC3A, EPB42, BCL2L1, PINK1, GALM, C1QB, GIMAP8, MXI1, TTK, TREM1, IFI35, UBE2T, LGALS3BP, E2F7, SIGLEC5, ADIPOR1, ETV7, IRS2, C2, H4C14, SESN3, RUMY1, CHAC2, USP18, NPL, CCNB2, E2F8, XAF1, BAG1, SPATS2, TIPIN, GGTA1, CASP4, POLE2, PAICS, HBB, C1QC, EXO1, UHRF1, NR4A3, IGL, SERPING1, GAS6, ZER1, UCK2, TPD52, TYMS, TSPAN5, TIPE2, AIFM2, PML, IL1R2, SPC25, FEN1, LRG1, SGO2, SRPRB, TLR4, NAIP, PLA2G4A, MANEA, MYBL2, GLDC, GBP3, JUN, HEY1, ODAD4, IFI44, UCHL1, CXCL11, NRG1, TROAP, FCGR1A, H2AC7, BOD1L1, RIGI, PDIA4, SAMD9L, LAMP3, MGAT4A, TMEM255A, UBE2C, RGL1, WDFY3, DUSP5, RTP4, ATAD2, STRADB, CEACAM1, CHEK1, FOXO3, CNTNAP3, LARP4, CMKLR1, SIK1, CENPF, TRIM58, XRN1, SIGLEC1, IGF1, TLR5, CXCL5, TNFSF10, SPAG5, TMOD1, IRAG1, SKA1, CHI3L1, CEP19, KLHL14, SIGLEC9, PI3, PRDM5, B9D1, CDC6, COBLL1, SDF2L1, TRMT1L, H4C15, FCRL5, RNF10, CASP5, CDK1, CCNE2, CDT1, ZBED11, MIMS2, CKS2, PDZK1IP1, HSPA1B, IL1RN, DOCK4, LAMC1, SLC25A39, MET, HINT3, TESC, CCR2, NDC80, HSP90B1, TRAFD1, KIF11, MAD2L1, TPX2, FBXO7, IGK, CMTM2, CENPA, KIF2C, NABP1, BLOC1S5, SEC61A1, THBS1, CALU, SEL1L3, FECH, HMMR, STAT2, MKRN1, TAL1, HJURP, KIF4A, KLHDC8B, FZD2, TNS1, TNFRSF10C, GMPR, PRDX4, MBNL3, HELLS, TMPO, CA1, RC3H2, NCAPH, PCLAF, SLC14A1, GK3, OSBP2, PBK, KCTD14, CCNB1, MCM10, HP, CREB5, KIF23, GSPT1, SDC1, PTPRO, GART, GMNN, FFAR2, KATNBL1, KLHDC7B, ERMN, KIF18A, CNTNAP3B, BUB1B, HERC6, PLAAT1, KIF14, KRT1, PLEK2, FPR2, CR1L, CDC45, RUMY2, DTL, NET1, CDC42EP3, DLGAP5, TSLIG3A, RFX2, PHGDH, FANCI, FOXO3B, CCL2, HBA2, CENPN, KRT23, HBG1, MRC2, GK, CACNG8, KCNJ15, CADM1, ZNF684, DCPS, ARHGAP42, DMXL2, MICAL2, ITLN1, HPR, CAV1, GINS1, HNRNPLL, DEPDC1, PALM2AKAP2, DMTN

Column: srep44016-s2.xls-Sheet4-Unnamed_1
Caption: Supplementary File
Genes (247): PSMB6, H2AC18, XBP1, PSME2, CLIC1, NDUFA13, FBXO7, H2AC20, SSR2, XPNPEP3, WARS1, MX2, GYPC, RPL39, ADGRE5, SHISA5, MIF, C1orf162, PF4, ASCC2, RPLP1, RPL30, JPT1, HERC5, NDUFV2, HBB, SDF2L1, ALOX5AP, RACK1, S100A9, NCF2, COX6B1, OAZ1, CD52, NAGK, RPL41, OAS3, RPS12, IFIT3, SELL, JCHAIN, RPL4, GP1BB, TAP1, NINJ1, RPS17, TXNIP, HBD, RPL35A, MZB1, LITAF, VASP, SCO2, RPL27A, H2AZ1, RPL38, FCN1, RPS27, IRF1, SLC25A39, RPS25, IFIT2, MSRB1, TXNDC5, EEF1D, SRM, BRI3, IFI27, FCGR3A, FPR1, TPT1, LILRA6, TAGLN2, RPL6, RPS5, PSMA7, LYN, IL1RN, IFI44L, FKBP11, RPS18, FCER1G, RPS10, PPIB, VAMP5, ATP5MC3, RPL13, MT2A, RPS2, ROMO1, ISG15, STRADB, EEF1G, COX6A1, ISG20, MMP25, CUTA, RPS7, RPL18, EEF1A1, RPS6, LILRB3, LILRA5, EPSTI1, RPL37A, RPS23, UBB, STAT2, SLFN13, S100A11, IFITM2, GRN, RPLP0, YBX3, OASL, S100A8, ATP5PO, IFITM1, NAPA, RSAD2, UBC, RNASET2, RPL24, ATP5F1B, CSF3R, RPS9, RPL23, NDUFS6, RPS3A, MKRN1, H2BC12, CDC20, RPS27A, LY6E, MYDGF, ADIPOR1, MYL6, H4C3, TRAM1, COX8A, HBG1, TIMM10, MNDA, RPS16, IFI35, HLA-B, SLC25A37, HLA-C, RPS4X, RPS19, NCF1, RSU1, TMSB10, PRDX1, STAT1, LGALS1, S100A12, RPL23A, NDUFS8, CRIP1, PSAP, NDUFB4, GABARAP, NOP53, RPL3, KBTBD6, SRP14, ATP5F1E, COX4I1, SMAP2, CCL5, HBA1, RIPOR2, CD38, FTL, RPL35, SAT1, CXCR1, RPL29, RPSA, RPL7A, PLAC8, RPL19, HBG2, P4HB, IFI30, RPL5, APOBEC3A, SLC7A11, PABPC1, TMEM140, MYL12A, CD27, IFITM3, SNRPD2, HBA2, CYBA, CHCHD2, RPL31, RPS24, RPL12, RPS28, RPL27, RPS14, AHR, GUK1, GAPDH, TNFSF10, ATP5MC1, HLA-E, RPS3, RPL10A, RPL36, RPLP2, TNFRSF17, PI3, SSR4, ITM2C, PSME1, RPS8, RPL11, RPN2, MX1, ENO1, PRR13, FAU, TYROBP, RPS20, PFN1, RPL18A, MANF, ACTB, HINT1, CEBPD, H3-3A, TYMP, PSMB3, RPL32, ZNF91, CCR1, RPL13A, TSLIG3B, RPS21, UQCRQ, IFI6, ZBP1, OAS1

Column: srep44016-s2.xls-Sheet4-Unnamed_3
Caption: Supplementary File
Genes (46): LY6E, GYPC, OAS1, FBXO7, SLC25A37, APOBEC3A, FPR1, ASCC2, IFIT2, STRADB, RSAD2, PI3, HBB, IL1RN, IFI44L, TMEM140, IFI27, IFI35, CCR1, ITM2C, ADIPOR1, CXCR1, MX1, ISG15, ZBP1, OAS3, TNFRSF17, HBG1, FCGR3A, TXNDC5, CDC20, ALAS2, FKBP11, SLC25A39, EPSTI1, HERC5, OASL, TNFSF10, STAT2, MKRN1, CD38, SDF2L1, IFIT3, HBA1, HBG2, HBA2

Column: srep44016-s2.xls-Sheet4-Unnamed_4
Caption: Supplementary File
Genes (34): IFI6, OAS1, SAMD9, CXCL11, GCH1, CXCL13, OAS2, RIGI, CXCL10, ISG20, LGALS3BP, HERC5, GBP1, XAF1, APOBEC3A, STAT1, IFI44, TNFSF10, IFIH1, BST2, MX2, CXCL8, IL1RN, SP110, IRF7, IFI27, IFIT1, IFI44L, OASL, RSAD2, SIGLEC1, EIF2AK2, ISG15, IFI35

Column: srep44016-s2.xls-Sheet5-Unnamed_1
Caption: Supplementary File
Genes (108): LGALS3BP, PABPC1, GNL3, STRADB, CCR1, ALAS2, SNRPA1, FKBP11, SNRPB, CCND1, SHISA5, HBB, LY6E, CCNA2, MOB3C, SNRPB2, H2AX, TNFRSF17, SNRPA, ASCC2, HNRNPA2B1, IL1RN, SNRPC, SLC25A39, IL1R2, MYC, TNFRSF10C, IFIT3, BLOC1S5, TRAF6, RSAD2, SNRPF, IFIT5, STAT3, UBE2C, ADIPOR1, IRF9, IFI6, DNAJB11, KDM1A, CDK13, EIF2AK1, ZNFX1, MKRN1, GNAI2, HBD, CMPK2, FBXO7, CD38, TMEM140, CXCR1, GNA14, TENT5C, OAS1, FPR1, EAF2, ISG15, EPB42, EIF2AK2, SDF2L1, MOV10, HNRNPD, IFIT2, TXNDC5, STAT1, MZB1, HNRNPA1, EPSTI1, HNRNPAB, IFI35, USP18, ZC3HAV1, TNFSF10, CREB3, GYPC, OAS3, PSMF1, SNRPD3, YBX3, OAS2, HNRNPDL, SNRPE, PABPC4, STAT2, IFIT1, MX1, SNRNP70, IFI44L, TRIM21, HERC5, DBT, LAMP3, IFI27, SNRPD2, XAF1, AQP9, JAK1, YBX1, IRF7, SLC25A37, RAD23A, RPLP1, ITM2C, DHX58, ILF3, HERC6, CDC20, OASL

Column: srep44016-s2.xls-Sheet6-Long_et_al
Caption: Supplementary File
Genes (91): SPTB, IL4I1, FRMD3, IMP3, IL15RA, IRF7, PCLAF, SOCS1, CCL2, OAS2, MT2A, JUP, CXCL10, C1QC, ISG15, CCRL2, PLSCR1, PALM2AKAP2, TCN2, OTOF, JAK2, RTP4, SEPTIN4, FCER1A, FBXO6, LAMP3, PTGDR2, AXL, RNASE1, G3BP2, RGL1, PARP11, KCTD14, IFI27, SELENBP1, C1QB, HBZ, ABCA1, ELL2, CD38, ALPL, TGM1, TIMM10, POLE2, CDT1, KLC3, C2, NCOA7, HESX1, CTSL, CCL8, CDC45, H2BC5, BUB1, ADO, NDC80, CKS2, RSAD2, STK3, BFSP2, H4C8, ETV7, MDK, IFI44L, GBP1, TNNT1, OSBP2, DUSP5, P2RY6, SIGLEC11, GPR141, SAMD4A, TRIM25, FABP5, GGH, PI3, SERPING1, C5, VAMP5, NCAPH, NEXN, HSD3B7, RNF213, SPATS2L, PDGFA, TRIM14, KIF23, IDO1, USP18, GALM, G0S2

Column: srep44016-s2.xls-Sheet6-Unnamed_1
Caption: Supplementary File
Genes (81): SUV39H1, NCAPG, CDCA2, SDC1, IFI27, C1QC, RNASE1, GET4, PTGDR2, IFI27L1, PHGDH, TRIP13, ZFP36L2, BFSP2, CDC20, MYBL2, SELENBP1, RECQL4, TPX2, CAVIN2, AQP3, GLDC, SESN3, RAB30, UGGT1, SPTB, G0S2, PI3, SLC7A5, TNFRSF17, RAD54L, CDT1, STAG3, SLC25A4, NCAPH, VSIG4, SIGLEC11, UCHL1, SLC4A1, KIF2C, AURKB, CDCA8, KRT1, SPAG5, FOXM1, PCLAF, BUB1, PACSIN1, CCNB2, C1QB, BIRC5, TK1, HBG1, SLCO4A1, KIFC1, SLC25A10, CDC45, CTPS1, EXO1, COBLL1, CCNA2, TOP2A, CD38, MKI67, SNCA, TROAP, NR1H3, HBG2, SNX5, KCTD14, TRPM4, FSCN1, CDCA3, NUSAP1, CENPM, GPER1, SLC6A8, ZBTB32, ACOX2, OTOF, CDCA5

Column: srep44016-s2.xls-Sheet6-Unnamed_2
Caption: Supplementary File
Genes (84): EPG5, CXCL8, FSCN1, WDR20, OTUD4, PML, NRIP1, GBP1, CCL2, MMD, SCYL3, MKI67, ZFP36L2, STOM, PLSCR1, TMEM268, IFIT2, AKAP7, FRMD3, RNF19B, SPTLC2, LTV1, PGRMC1, RIN2, CLEC4E, SNRK, EXOC1, SACM1L, FOXM1, C5, DEFA4, ETV7, CD86, EPS15, LAMP3, CEACAM1, MYBL2, HCAR3, HOXB2, SRSF7, ALPL, GBP5, DSE, TSC22D1, TRIM14, VSIG4, DHRS9, CITED2, FMR1, LTF, GCH1, SOCS1, BACH1, IFIH1, JAK2, CA2, TRIM22, IFIT1, PTPN12, USP18, KMT2E, PMAIP1, SPTLC1, CAVIN2, SAMD4A, IL1RN, HHEX, DDX17, STAM, ALDH1A1, ABTB2, JMJD1C, GBP4, CXCL10, PGLYRP1, IDO1, SDC1, RECQL4, NCOA7, TROAP, HESX1, CCL8, DEFA3, CDKN1C

Column: srep44016-s2.xls-Sheet6-Unnamed_3
Caption: Supplementary File
Genes (83): ELL2, GALM, SESN3, SPAG5, RNASE1, SELENBP1, TPX2, CXCL10, CDKN1C, LAMP3, FOXM1, FABP5, USP18, H2BC5, POLE2, CCL8, NUSAP1, CDCA5, CKS2, BUB1, MYBL2, GGH, CD38, TOP2A, BIRC5, SERPING1, UCHL1, EXO1, OSBP2, KRT1, GLDC, CDCA3, C1QB, DHRS9, IRF7, CDT1, RGL1, HESX1, TNFRSF17, SNX5, HBG1, KCTD14, TRIP13, IFIT2, AURKB, IFIT1, SLC6A8, CCNB2, CEACAM1, IL1RN, KIF23, PHGDH, TROAP, SDC1, CCL2, HBZ, PALM2AKAP2, NCAPG, SLC4A1, GBP1, PI3, FBXO6, SNCA, HBG2, IFI27, TK1, CDCA8, CDC20, H4C8, COBLL1, CDCA2, GBP4, PML, CCNA2, RIN2, MKI67, PCLAF, OAS2, ETV7, KIF2C, DUSP5, NEXN, C2
